Paper: PMC9700777
Source: Rummagene, which extracts columns of genes from supplementary tables. Genes are given as human symbols even where the study used another organism, and not in the table's order.

Column: 41467_2022_34638_MOESM1_ESM.pdf-5-Unnamed_0
Caption: signatures at steady-state (i.e., prior to infection and following recovery) impact the outcome of COVID-**1**  Supplementary Information
Genes (14): C5AR1 CADM1 CD14 CD163 CD27 CD38 CD40 CD5 CD86 CR2 IFNAR2 IL3RA NCAM1 THBD

Column: 41467_2022_34638_MOESM1_ESM.pdf-6-Unnamed_0
Caption: signatures at steady-state (i.e., prior to infection and following recovery) impact the outcome of COVID-**1**  Supplementary Information
Genes (6): CCR1 CCR2 CCR3 CCR5 CX3CR1 XCR1

Column: 41467_2022_34638_MOESM1_ESM.pdf-7-Unnamed_0
Caption: signatures at steady-state (i.e., prior to infection and following recovery) impact the outcome of COVID-**1**  Supplementary Information
Genes (5): CCR4 CCR8 CCR9 CXCR3 CXCR6

Column: 41467_2022_34638_MOESM1_ESM.pdf-11-IFNAR2
Caption: signatures at steady-state (i.e., prior to infection and following recovery) impact the outcome of COVID-**1**  Supplementary Information
Genes (23): C5AR1 CCR1 CCR2 CCR3 CCR4 CCR5 CCR8 CCR9 CD14 CD163 CD19 CD27 CD38 CD40 CD5 CD86 CR2 CX3CR1 CXCR3 CXCR6 NCAM1 TIGIT XCR1
